Gene lists read by software from the paper's tables and supplementary files (Rummagene). Names were converted to human gene symbols, whatever the organism studied; row order is not kept.

Genes (268): ABCA5, ABCC1, ABHD15, ACSF2, ADARB1, ADI1, AIM2, ANGPT1, ANKDD1A, AP4E1, APOC1, ARHGAP23, ASAH2, ATP6V0C, ATP6V1F, ATRAID, B3GNT7, BAD, BAX, BBS2, BBS5, BCL2, BCL2L14, BDP1, BHLHE22, C12orf57, CADM4, CAMK1, CAPN5, CASP9, CCDC126, CCDC88C, CCSER2, CD40, CDK15, CEMIP, CFLAR, CHL1, CHRDL2, CLCF1, COL1A1, COL3A1, COL8A1, COMMD7, CRIP2, CRISPLD2, CXCL12, CXCR2, CYB5A, CYB5D1, CYP7B1, DARS1, DCLRE1C, DDX11, DDX17, DENND6A, DGKE, DGKZ, DHRS7B, DHX36, DNAL4, DNM1L, DNTTIP1, DPM2, DUSP7, EMB, EML3, EPHB4, EXOC1, FADD, FAM117A, FAM13C, FAM167A, FAM184A, FAM220A, FASTK, FBXO8, FBXW8, FETUB, FGD1, FIBIN, FMOD, FOXP4, FRMD4B, FXYD6, FZD2, GADD45G, GAS1, GBP4, GLUL, GPD2, GPR161, GREM1, GRIA4, GSDMD, GSTT1, GYG1, GZMB, HAL, HBEGF, HECTD3, HECW2, HERC1, HMG20A, HOXA9, HRCT1, HSPA1B, HYPK, IAH1, ICMT, IDH2, IER5, IFI30, IFT25, IL1B, IL21R, IL6, INO80D, INPP5K, ISCU, IWS1, JPH2, KANK4, KCNJ12, KCTD9, KLC1, KLHL33, KREMEN1, KRT10, LGI4, LIG4, LRP10, LTBR, LYSMD4, MACF1, MAD2L2, MAP3K7, MAP7D3, MAPK8IP1, MASP1, MBTPS1, MEFV, METTL3, MFAP4, MLH1, MLKL, MMRN1, MRE11, MRPS18A, MTMR6, NAALAD2, NAPA, NEK6, NFIB, NFKBIA, NHERF1, NINJ1, NIPBL, NKAIN1, NLRP12, NLRP3, NQO2, NRIP1, NUAK1, NUDT9, ODR4, OSCAR, OTUD7B, OTULINL, PANK3, PARP8, PAXIP1, PCBP2, PCGF5, PDE4D, PDE7A, PDE7B, PGAP6, PHETA1, PHF20L1, PHYHIPL, PIK3R2, PLA2G4F, PLPP1, POLR2B, POLR3K, PPARG, PPP3CC, PRAM1, PRKCA, PRPF6, PTGFR, PTK7, PTPMT1, PTPRD, PYCARD, RAB9A, RBM38, RC3H1, RELB, RELL2, RGS2, RILPL1, RIPK1, RIPK3, RNF31, RPAP3, RPL10L, RUFY2, RUNX3, SBNO2, SELE, SERPINB12, SESN3, SGSM3, SH3BP2, SHARPIN, SKIC8, SLC26A9, SLC35A1, SLC43A2, SLIT2, SMCHD1, SMG1, SNCAIP, SNRNP48, SNUPN, SON, SORCS2, SP2, SPATA24, SPOCK2, SPRED2, SSBP3, SYT13, TAF1, TCF7L1, TCF7L2, TEKT1, TEX9, TFPI2, THBS2, TIMP3, TIMP4, TLR5, TMEM154, TMEM179, TMEM202, TNF, TNIP1, TP53I13, TRUB2, TSPAN13, TTC14, TUBGCP5, UBE2G2, UQCC1, USP27X, USP33, USP34, VEGFA, VPS16, VWA8, WIPF3, YIF1B, ZBP1, ZCCHC9, ZDHHC16
Column: supplementary_table_3_tkag001.xlsx-DEG-TAG

Paper: PMC12834300
